Paper: PMC6711424
Gene lists read by software from the paper's tables and supplementary files (Rummagene). Names were converted to human gene symbols, whatever the organism studied; row order is not kept.

Column: JCSM-10-872.nxml--Histamine_related_process
Caption: metabolism occurring in post‐mortem spinal cord samples from two transcriptome‐based subgroups of sALS patients (sALS**1**)  Transcriptome profiling of histamine‐related and signal transduction genes in post‐mortem spinal cords from sALS patient subgroupsHistamine receptors responseHRH3Histamine transport/secretionADCYAP1BTKCCKBRSLC22A2SNX4SNX6VAMP8YWHAZHistamine metabolic processPRG3Intracellular signal transductionADCY3ADCY6ADCY9AKT1AKT2CREB1CREMDRD4GABRA1GABRB1GABRB2GABRG2GNA11GNAI1GNAO1GNAQGNASGNB1GNB2GNB4GNG10GNG11GNG13GNG2GNG3GNG4GNGT1IL10IL12BIL1BIL6IRX3ITPR1MAP 2K2MAPK12MAPK13MAPK14MMP13MMP9NFATC1NFATC2NFKB1NFKB2PLCB1PLCB3PRKACAPRKACBPRKAR1APRKAR2APRKCARAF1RELATNFVCAM1
Genes (63): ADCY3, ADCY6, ADCY9, ADCYAP1, AKT1, AKT2, BTK, CCKBR, CREB1, CREM, DRD4, GABRA1, GABRB1, GABRB2, GABRG2, GNA11, GNAI1, GNAO1, GNAQ, GNAS, GNB1, GNB2, GNB4, GNG10, GNG11, GNG13, GNG2, GNG3, GNG4, GNGT1, HRH3, IL10, IL12B, IL1B, IL6, IRX3, ITPR1, MAPK12, MAPK13, MAPK14, MMP13, MMP9, NFATC1, NFATC2, NFKB1, NFKB2, PLCB1, PLCB3, PRG3, PRKACA, PRKACB, PRKAR1A, PRKAR2A, PRKCA, RAF1, RELA, SLC22A2, SNX4, SNX6, TNF, VAMP8, VCAM1, YWHAZ
